Gene lists read by software from the paper's tables and supplementary files (Rummagene). Names were converted to human gene symbols, whatever the organism studied; row order is not kept.

Genes (116): ACAA2 ACAD9 ACADL ACADS ACADVL ACAT1 ACO2 ACSF2 ACSS3 AGK AK2 ALDH1B1 ALDH2 ALDH4A1 ALDH6A1 ALDH7A1 ATP5PD ATP5PO BAK1 CHCHD3 CHCHD4 CHCHD6 CISD2 CKMT1A CKMT2 CMC1 CMC2 CMC4 COX17 COX5B COX6B1 COXFA4 CYB5R3 CYC1 DLAT DLD DNAJA3 ECH1 ECHS1 ECI1 ETFA ETFB ETFDH GLRX5 GOT2 GPAM GPD2 GPX1 GPX4 GSR HADHA HCCS HSD17B10 HSPD1 IARS2 IBA57 IDH3B ISOC2 LDHD LONP1 MAOA MAOB MCCC2 MDH2 MGST1 MMAA MRPL39 MSRB2 MTARC1 MTARC2 MTCH1 MTCH2 NDUFA11 NDUFA2 NDUFA8 NDUFAF8 NDUFB10 NDUFB7 NDUFS1 NDUFS5 NDUFS6 NDUFS8 NDUFV1 NLRX1 NNT OPA1 PC PCK2 PDHA1 PDK1 PDK2 PRDX3 PRDX5 RHOT1 SAMM50 SDHB SDHC SLC25A1 SLC25A20 SLC25A3 SLC25A4 SLC25A5 SQOR SUCLG1 TIMM10B TIMM13 TIMM9 TST TUFM TXNRD2 UQCC2 UQCRC1 UQCRH VDAC1 VDAC2 VDAC3
Column: mmc4.xls-Supp-Table_4-Unnamed_1
Caption: Supplementary material

Paper: PMC5220168
